Paper: PMC9834132
Gene lists read by software from the paper's tables and supplementary files (Rummagene). Names were converted to human gene symbols, whatever the organism studied; row order is not kept.

Column: 11011_2022_Article_1111.nxml--Downstream_protein
Caption: of SIRT3 is to participate in the regulation of substance metabolism (Sidorova-Darmos et al. 20**1**)  Known targets of SIRT3 and functionCypDLDHAMPC1PDHPDP1CSIDH2SDHAcoACSF3CACTLCADVLCADβ-HADECHS1ACC1NDUFA9SDHAUQCRQCOX-1ATP synthase βp53LRP130CerS1, CerS 2, CerS 6GDHOTCCPS1ALDH2AceCS2Opa1LKB1FOXO3aTFAMCerS1, CerS2, CerS6MnSODCATPRDX3FOXO1GpxMTHFD2GOT2GSK-3βOGG1Ku70HSD17B10ATG5
Genes (27): ACADVL ACSF3 ALDH2 ATG5 CAT CPS1 CS ECHS1 FOXO1 GOT2 HSD17B10 IDH2 LDHA LRPPRC MPC1 MTHFD2 NDUFA9 OGG1 OTC PDP1 PPIF PRDX3 SDHA SLC25A20 STK11 TFAM UQCRQ
